Paper: PMC8054982
Source: Rummagene, which extracts columns of genes from supplementary tables. Genes are given as human symbols even where the study used another organism, and not in the table's order.

Column: mmc2.xlsx-Table_S2-Gene
Caption: reviewed for any additional potentially contributing genetic factors that might contribute to the phenotype (**Tables S1**)  Document S2. Tables S1–S5
Genes (76): COL18A1, YARS1, IGHMBP2, KCNC3, CFAP47, SPG21, NEB, CTC1, KRT37, GRIN2B, TENM1, AWAT2, SETBP1, PCK2, MYB, APOLD1, B9D2, CAMTA1, CRB1, VWA3B, SYTL4, HSD17B14, KIF1A, STAG1, HFE, GDF6, CEP152, HSPG2, DYNC1H1, SBF1, ABCA4, KMT2D, PIBF1, ASCC3, SACS, WDR11, PSAP, TFG, WDR81, PCCB, ATP7B, KLHL41, FOXP2, F11, POLG, RAPSN, MED21, NEU1, PAH, USH2A, ALDH5A1, DSP, PDSS2, SPAST, FLG, BSCL2, PLEKHG2, SH3TC2, PRKN, EIF2S3, GTF2E2, WASHC5, SPTBN2, MCCC2, TCTN3, ASL, SNX14, MED14, WDR62, CDH15, GRIN2A, BLOC1S6, CHD2, TRAPPC9, DGUOK, TELO2
